Paper: PMC10614819
Gene lists read by software from the paper's tables and supplementary files (Rummagene). Names were converted to human gene symbols, whatever the organism studied; row order is not kept.

Column: media-1.csv--Unnamed_0
Caption: the TLS low group and false discovery rate less than 0.05 (Fig. 2b–c and **Extended Data Table 5**)  Extended Data Table 5 | Differentially expressed genes in TLS high and TLS low tumors.Each row represents a single gene, and columns provide mean of normalized counts for all samples, log2 fold change in mRNA expression, Wald statistic, Wald test p-value, and Benjamini Hochberg adjusted p-values
Genes (748): CNTN1, ANTXR1, TPTE, FRZB, PLXNA4, IL22RA1, BCL2L15, COA5, TMEM250, GLMP, AP4B1, DIRAS3, ADGRB1, TLE1, CLDN11, BMP2K, PIK3CG, ROPN1, CCL19, IGF2, RASL10B, GUCY1A1, MVK, PLCL1, RUNX1, FOXRED2, S100A1, TVP23A, LTBP1, FA2H, CD79A, CORO6, CC2D2B, ALDH6A1, FAM78A, L1CAM, THY1, ECRG4, SLC22A31, CRIPTO, CUTA, TMEM163, EGR1, PINLYP, SLC16A12, NKX1-2, KIAA0319, PROX1, KHK, ACSF2, DNAH7, KLRG1, HIBADH, BOC, ZNF287, TMEM132E, IRAK3, CR2, TSKS, SLC35F3, RHOBTB3, C10orf90, AP3B2, ZSWIM6, NWD2, DRP2, LUM, PRTG, ZNF589, NEBL, WNT9A, GMNC, LPXN, GGT6, NRAP, COL14A1, PCOLCE2, FDXR, ASPN, TRAF1, PTPRG, E2F3, ZNRF1, SYNC, IGDCC3, CD300LB, CYP3A43, RNF212, ZNF518B, RNF150, ATP8B4, SCRN2, MUC19, PCOLCE, SYNE1, WDFY4, ECHS1, VCAN, CHKA, AQP11, POC1B, GPR83, CIROZ, DDX53, DNAJB5, ZFPM2, POU6F2, CLMN, TOLLIP, MYL9, DNAI2, CRIPTO3, VASH1, BDKRB1, PKP3, ZCCHC18, IL17REL, FCRL1, CXCR4, IL6, CACNA1G, SLC6A12, PLIN1, CACNA2D4, SLC2A2, ELF4, GLIPR1, PRXL2A, OVOL2, PCDH9, AMPH, CLEC17A, TNFSF13B, CES2, NIBAN3, NUDT8, UNG, PLAGL1, PDGFRA, ZNF385B, CFAP46, NFASC, PHACTR3, STARD9, CCDC184, GPRASP1, SLC34A2, AMPD3, LOC728392, UACA, GIPR, PTPRE, RAB36, IL17C, PBLD, COL8A2, NSG1, TENT5C, PTH1R, APOBR, NIM1K, NTHL1, ZNF25, BIK, PTGDR2, PUS10, DOC2B, TNFRSF13C, SDHA, EGLN2, YPEL4, ARL14, GFRA1, ST8SIA4, EMILIN2, VAX1, SALL1, SLC2A12, ANKRD1, PCSK4, CCR7, ANXA3, WIPF1, TBC1D30, SLC25A4, THSD7B, TMEM119, CLU, SLC22A9, SPINK5, TSPAN13, THEMIS, ZNF853, MMP23B, PLAU, PRPF38B, COL4A3, PET117, KIF3C, FAP, SHISA9, ZNF483, CD69, FZD2, UBALD2, RETSAT, SMCHD1, TNRC6C, TMT1A, SYTL2, HPGDS, CADM3, GREB1, C14orf180, FGF14, DPM3, REN, CCNI2, INTS6L, MAGEL2, SEC14L5, CYP2C8, SCN8A, TNR, MRAP, ETV6, SAC3D1, ARHGAP15, CCDC88C, SORD, FAM43B, TRAF3IP3, CNTNAP1, SORCS1, C19orf33, CCDC78, BLK, HSPA1A, PCDH11X, RHD, GPLD1, FAM186A, LRRC8C, GPR68, MIOX, GLI3, BOLA1, ADGRD1, ANKRD36B, HOXC9, ASB4, ESM1, TNFRSF8, RHOV, UNC13B, WDR17, NEK5, RGSL1, VAMP5, ZNF503, CA4, SLC22A3, ZDHHC13, DPYSL3, UGT2B28, P3H3, SLC12A1, CLPTM1, SLC46A1, WDR25, TSPAN10, PRSS22, FAM151A, TBX3, C1QTNF2, CALB2, FIBIN, MFAP4, GNB3, MNDA, HYAL3, ECEL1, ASB9, FCRL5, TACR2, MYRIP, ALAD, SP5, PNPLA2, ZC3H12B, PRSS8, PARP15, NANOS3, RUNX3, ST18, PTCHD4, DSEL, ABITRAM, SLC16A5, CD44, IFI16, MYH11, OVCH2, IRAG1, DPT, TMEM132C, SCARB1, CYP4F12, DCN, OLFM1, SLC22A23, SACK1F, PKNOX2, AGPAT1, CHRM2, GJD3, LYPD6B, CHRNA7, CHIC1, ACTC1, ALG1, LPAR6, FGF7, LRATD1, IL16, C4orf50, GNAT2, RGS1, KLHL30, SHOX2, NFKBIE, HSD17B4, GPR65, TM9SF1, H2AJ, PYGO1, AQP7, MUC1, RBM11, SLC5A6, CCDC83, POLR2L, ADAM28, VCL, ZNF439, RRAGA, PECR, ADAMTS8, HSPB9, UBB, NNMT, NELL2, MYOCD, PTPRC, ACVRL1, PDK4, MYH3, NLRP11, CSMD2, THBS4, NHSL2, PLD4, C4B, KAZN, KLLN, STK32B, PECAM1, ARSG, CFAP300, SLIT2, FAM89A, LAMC2, DLEC1, LHX9, RASGRP1, CD28, CLGN, KRT80, KLB, NRIP3, SLITRK2, MYH1, IL7R, ACAA2, NDRG4, NT5DC3, ZNF311, CA11, LXN, PLCXD3, EMB, H1-6, CRISPLD1, GALNT12, TMED6, TGFB3, RIPK2, DLG3, CBR3, ANKRD44, HEYL, NPB, CCN5, SLC39A7, RSPO2, EFS, SPIB, STMN2, LIMS3, UGT2B11, TPBG, PEG10, AZGP1, SYK, SEL1L3, FGD3, DNAH17, SLC47A1, ZNF347, ITGAM, MILR1, GALNT8, NACAD, TNN, ST6GAL2, CFAP251, TENM2, RGS17, INSYN2B, CNKSR1, CNN2, SYN3, MFAP2, SCN1A, TIPE3, ANG, ANKRD36C, SEMA4D, CCDC73, CPNE5, COL16A1, CARMIL1, TNFRSF13B, ALDH5A1, ETFBKMT, CST2, GJA3, PDE1B, ATP8B2, BANK1, CCL4L1, SLC38A4, EMILIN3, CACNA2D2, S100A2, HADHB, CXCR5, CPEB1, RIMBP2, IQSEC2, TF, SMOC1, CDC42EP3, ADAMTSL2, PLXDC1, CXCL5, DOCK10, SLC24A3, BTD, C18orf32, GPER1, CCL2, SULT4A1, SHISA4, TMEM37, SLC52A3, COX16, CEP135, MAML2, NOTUM, TREML1, KREMEN2, ZNF532, DYRK2, SPP1, PDE1A, GFM2, ZNF860, PDE5A, MEOX1, ENTPD1, MESP1, COL19A1, CXorf65, ZNF660, AMER1, CARD11, RAB9B, HOXB4, ABHD1, SKIDA1, SMIM5, SIGLEC8, MADCAM1, LUZP2, NR6A1, ATP13A4, ACSM6, FAR1, TAF4B, MAOA, MTHFD1, TNFRSF18, C10orf62, HAS2, MS4A6E, DCLK1, FILIP1L, PHF19, INPP4A, REL, FBXO31, CD177, GDNF, MXRA5, PURG, TMEM156, GSDME, OTOG, AJAP1, PCNX2, CDH3, PRRT1, VENTX, CFAP144, SLC28A2, SCIN, PACRG, KANK1, PTK7, KLKB1, RCBTB2, SATB2, NEXMIF, COL2A1, PARP8, MS4A14, ARHGAP40, SMR3B, PIWIL4, ITGB8, CFAP157, TC2N, GPR162, SELENBP1, MYCN, TENT5B, TNIP3, GLI1, ITPKA, SH3BGRL2, PLEKHH2, GPR183, LETM2, PRRX1, ANO9, CES3, RASL10A, BCL2L10, ADAM33, PMEPA1, CAMK4, SSC5D, CHRDL2, BMP5, SOX12, MAST1, RAP1GAP2, COL4A4, RNF180, COX6B2, F2RL2, WNT10B, SPDYC, RHBDL3, CDC42EP4, CD6, C20orf96, ENTPD2, SIRPD, SMR3A, MS4A1, BARX2, SRARP, FCRL4, CLEC12B, ABHD6, LGI2, SCN3B, ARHGEF37, IL10, RASGEF1A, CBLB, TMEM45A, MMP9, AXL, UNC5B, CDC14A, DSP, MDK, GNG8, H3C6, GALNT7, ARHGAP10, RASL11B, SDK1, FITM2, PRKG1, CETN2, POMC, TST, DDX43, C6, CHRNA2, RSPO1, GPHN, SERPINA4, ABI3BP, SOWAHA, SYNDIG1, NECAB1, SSTR1, HIBCH, CHN2, GABBR2, DCAF4L2, TMEM125, LRRC4C, BTNL9, RASAL1, AKT3, RECK, CEMIP, HMSD, ZNF511, TMEM244, CDK17, STAP1, EHHADH, HBB, STEAP4, INPP5D, GSTK1, PI16, SLCO1A2, TMC6, CLEC7A, FNDC1, SAMD9L, COL10A1, TMEM177, GPRC5C, GCK, EPHA3, LRRTM4, TAS1R2, CHADL, MEF2C, ENG, PDHX, TERB2, CDH11, PHLPP1, AP1M2, VAV3, LPAR1, DHCR24, RNF166, SERINC2, RBM46, PTPRN2, TMEM71, CFAP45, PCDH7, HMGCLL1, EDNRA, PELI2, AMZ1, NKD1, SLC16A11, SPIRE2, CDHR5, TMEM255A, AXIN2, STMND1, PHC1, PAEP, SFRP1, BPHL, ZNF117, PDE11A, ELAVL4, GALNT16, ZDHHC2, PCDH18, HS3ST3B1, IRX3, ACTA2, PREB, POU2AF1, TMEM145, SH3GL3, PPARA, DENND5B, GPR132, INMT, CD22, GGCX, GPR20, PTH2R, CNR2, GNAI1, SPR, P2RX1, SCNN1B, CD79B, REM1, NSUN7, DHRS1, OLR1, MCUB, PLXDC2, ANK2, CTLA4, B3GALT2, CYP3A4, C1QTNF7, FCRLA, ZBTB18, ARNT2, C9orf152, TREML2, ITIH2, DRAXIN, C20orf203, CCDC74A, SOX2, MARVELD1

Column: nihpp-2023.10.16.562104v2.nxml--Patient
Caption: TOX, co-stimulatory or antigen presenting molecules (CD86, HLA-DR), and markers of cell proliferation (Ki67) (**Extended Data Tables 7**)  Summary of antibodies selected for imaging mass cytometryCD45CD45RACD45ROCD3CD4CD8 (CD8a)CD20CD21CD23CD138ICOSCXCR3CXCR5CCR7FOXP3
Genes (9): C6, C9, PLAC8, C7, C5, C3, C2, SUPT20H, C12orf57

Column: nihpp-2023.10.16.562104v2.nxml--Lymphocyte
Genes (10): SDC1, CCR7, PTPRC, CXCR3, FCER2, CXCR5, CD4, ICOS, CR2, FOXP3
